Gene lists read by software from the paper's tables and supplementary files (Rummagene). Names were converted to human gene symbols, whatever the organism studied; row order is not kept.

Genes (26): ABI3BP, ADAMTS6, BOP1, C10orf120, CCNI2, CNTN1, DDO, EDARADD, ELOVL2, ENDOV, EVI5L, FGF17, GALNT2, GRM2, HOXB7, IGSF9B, LIMCH1, LMTK3, NWD1, RASSF9, SELENOM, SND1, SOX18, TEKTL1, TOR4A, TTC22
Column: hoaa006.nxml--Gene_name
Caption: Tables I**V**  Fifty CpGs most significantly associated with \documentclass[12pt]{minimal} \usepackage{amsmath} \usepackage{wasysym} \usepackage{amsfonts} \usepackage{amssymb} \usepackage{amsbsy} \usepackage{upgreek} \usepackage{mathrsfs} \setlength{\oddsidemargin}{-69pt} \begin{document} }{}$\Delta$\end{document}years of body hair and facial hair growth, deepening of the voice, skin changes and/or growth spurt in boysABI3BPGRM2HOXB7RASSF9FGF17LOC389333C9orf167ELOVL2ADAMTS6DDOCNTN1SELMPHLDB2;PLCXD2ENDOVEDARADDPCDHGA4;PCDHGC3;CCDC105SND1LIMCH1CCNI2LMTK3CACNG8;MIR935GALNT2BOP1ECEL1P2TTC22SOX18IGSF9BC10orf120EVI5LNWD1

Genes (143): ABI3BP, ACTRT2, ADAMTS6, AEBP2, AFG2A, AKAP8L, AMOTL1, ANKRD11, ATOH8, ATP4B, AXIN2, BCL10, BIRC2, BMP6, BMPER, BOP1, C1R, CARHSP1, CBFA2T3, CBX4, CCDC57, CCN5, CCR7, CD34, CECR2, CFAP161, CHST3, CLDN4, CLSTN2, COL1A1, CPLX2, CPQ, DCST2, DHX8, DNAH1, DNAI2, DPP9, EEIG1, EFNA5, ELK3, ELOVL2, FAT3, FBXL7, FOXJ3, FRMD8, FTO, GALNT2, GFOD1, HEYL, HLA-DPB1, HOXB7, HRH1, HSPG2, IGF2BP3, IL16, IL27, IRX6, ITGA2B, ITPR3, KCNAB3, KRT7, LAG3, LGALS3BP, LGALSL, LMTK3, LMX1A, LOXL2, LPCAT1, LRAT, LRFN1, LRP10, LYPD6, MAN1C1, MEGF11, MEGF6, MGMT, MGP, MPHOSPH9, NAV2, NCAM1, NCOA1, NECTIN1, NFIX, NFKBIL1, PCNT, PDGFC, PDZK1IP1, PGLYRP2, PIP4K2A, PITPNM2, PITX2, PIWIL1, PLAAT4, PLPP3, PRICKLE2, PRPH2, PRRC1, PRRT1, PSD2, PSMB1, RAB43, RAB6B, RARG, RASSF9, RIPOR2, RNF144A, SCN1B, SELENOM, SERP2, SERPINA3, SERTAD2, SHANK2, SHISA3, SKI, SLC12A9, SLC25A1, SNED1, SOX18, SPEG, SREBF1, TEKTL1, TENM2, TGIF2, TIFAB, TIMP2, TMEM263, TOM1L1, TOX, TPST1, TRAPPC12, TRNP1, UBA7, UNKL, UPP2, USB1, USP18, VAC14, VWA1, VWA7, VWF, WBP1L, ZNF385D, ZNRF3
Column: supplementary_table_si_final_hoaa006.xlsx-273_Sig_Cpgs_in_girls-Unnamed_25; supplementary_table_si_final_hoaa006.xlsx-Sheet1-UCSC_RefGene_Name
Caption: ranges from e−13 to e−5 in girls and from e−4 to 0.03 in boys. **Supplementary Tables SI**  Click here for additional data file

Genes (33): A1BG, ABI3BP, ADAMTS6, AEBP2, ATG16L2, BOP1, C10orf120, CBX4, CCNI2, ELK3, ELOVL2, ENDOV, FGF17, GALNT2, HLA-DPB1, HOXB7, IGSF9B, KCNAB3, KNCN, LMTK3, MTSS2, NFIX, NWD1, RASSF9, SELENOM, SND1, SOX18, STMN4, TEKTL1, TOR4A, TTC22, VMA22, VWA1
Column: supplementary_table_sii_final_hoaa006.xlsx-67_Sig_CpGs_in_boys-Unnamed_25; supplementary_table_sii_final_hoaa006.xlsx-Sheet1-UCSC_RefGene_Name
Caption: e−5 in girls and from e−4 to 0.03 in boys. Supplementary Tables SI and **SII**  Click here for additional data file

Paper: PMC7067683
